Paper: PMC3665156
Source: Rummagene, which extracts columns of genes from supplementary tables. Genes are given as human symbols even where the study used another organism, and not in the table's order.

Column: v1.xml-TABLE_I-Gene_name
Genes (6): NTS ENO2 SYT1 GRP GAPDH MDK
